Gene lists read by software from the paper's tables and supplementary files (Rummagene). Names were converted to human gene symbols, whatever the organism studied; row order is not kept.

Genes (496): SSH2 B4GALNT3 ADAM19 LGR4 TCAP NDRG3 ECT2L ZBTB16 LARP1B KCNMB2 SEMA3C GRXCR2 RHOBTB1 MT-ND1 P4HA1 SLC12A7 PTPN3 ACKR4 ENOX1 EPB41L4B MYL7 SAMD4A MT-CO3 XPO1 NRG2 ARHGEF10 SLC4A3 GALNT16 TBC1D8 FRMD4B PM20D2 PPP1R16A GAREM1 GJA1 MPPED2 ALPK2 FKBP5 CAMKMT C6 ADHFE1 FLNC MBNL2 FGD6 ATP2C1 ILK CECR2 FCHSD2 MGAT4C LRRC49 LHFPL6 ANKRD1 ZNF536 RASSF3 KCNN2 MTA1 WWTR1 STK38L ARL15 SPHKAP HHAT ZNF385D KIAA0319L PDZD2 NCALD PDXDC1 NRAP ARIH2 CEP85L KLHL24 TESC PTGER3 ABHD18 ADCY5 TENT5A RPL10 JARID2 RASSF4 TGFBR3 DAPK2 TUBB6 MFGE8 HSPB7 BCL2 AOPEP FGFR1 GRK5 TSC22D1 SMYD1 MICAL2 ANK3 POLR2J3 RORA GLIS3 NEDD4L ME2 MXI1 PDE7B MT-ND4 PRKAG2 PFKFB2 CALM2 TXLNB ASB15 EPHA4 PSME4 PCDH9 GOT1 CPED1 CCDC192 PLIN5 RBM24 TMEM245 RBPMS2 SNRPN TPT1 A4GALT LDLRAD4 FAM107A LTBP4 TNFRSF12A FRMD5 IDH2 IGFBP7 RSU1 SEMA5A MTUS1 KLHL31 GADD45G JAK1 DLGAP4 RTN4 SLC39A10 MT-CYB ACAT1 DPP4 AHNAK PPP1R13L GALNT17 MYL9 CRIP2 BRINP3 TUB KIFAP3 ARHGAP17 PPP4R2 FNIP2 SH3D19 MYO1E COMTD1 FGD4 RGL1 GRIP1 MT-ND4L ZBTB43 SCN5A USP53 ENO1 SOS1 DIAPH2 SYNDIG1 TMEM178B HADHA CPNE5 PLCXD3 SESN1 SYNM SIK2 RUNX1T1 EDIL3 FOXO1 CARMIL1 IQCJ-SCHIP1 MORF4L1 ULK1 SPEG SPRED2 ZFAND5 SGPP2 CBLB ST6GAL1 MFN2 PPP1R1C MTFR1 ASB2 FHL1 DMPK ETV6 LRRTM3 DGKD SLC27A6 SPMIP2 SNED1 TECRL MSRB3 FADS3 LRRC53 PDE1A PPM1L ATRNL1 BCKDHB FBN2 MDH1 YBX3 G0S2 MARK3 MB PLD1 GGT7 KLF7 FRAS1 MT-ATP6 RHOQ PTP4A3 COL21A1 TPM2 MLIP CFLAR WIPI1 SAMD12 ATP1A3 ARHGAP26 TBX20 PHACTR2 FNDC3A CPEB4 RGS3 WNK1 APPL2 TSPAN9 PROX1 CNKSR3 ABTB2 CREB5 GRK3 RPLP1 NID1 MYOCD SORCS1 GATA4 NLK STRIP2 CCDC93 MT-CO2 DHRS3 NREP MYL2 PIK3R1 USP28 RASAL2 GRIP2 BZW2 RNF150 GPT LTBP1 EDNRA LSAMP ARID5B TRIOBP CYP2J2 CDC37 SLC22A4 HK1 GBF1 DES MT-CO1 NDUFB8 PKM FNDC3B TNIK PDLIM7 CCNB1IP1 FBXO42 PITPNB ATP2B4 FOXO3 CFAP61 ACTG1 TOX IDH3A ABCA8 SNX13 PLCE1 RNF10 CAMK1D ACTB CTIF ATOSA KANK1 ADGRL3 NMRK2 SLC7A8 MYO18B NPPB SMC6 LAMA3 MYL6 GTF2IRD1 ACTN1 PRXL2A PDK4 TRIM55 GSTK1 CDC42EP3 CORIN GSN FSD2 PFKM SGCG CMC2 XIRP2 CCDC144A HRH2 DISC1 NRXN3 PGM1 CNN3 ITGA7 SYNE2 ACTA1 MEF2C DENND5B ATAD2 PDE7A ETV1 PGM5 NR3C2 CADPS MT-ATP8 MYH9 PPARGC1B HMGCS2 LMO7 TMTC1 PNPLA7 MYH6 ISOC1 GPCPD1 KIAA1217 GPHN ATP13A3 AP1S2 C1orf21 LAMA4 STRADB PROS1 COL6A1 MAN1C1 GYS1 MRPS21 CAVIN4 CYRIB ADAMTS7 NAV1 HEG1 MSN YWHAZ MT-ND3 ITGA9 ZMAT4 MAOA RBMS3 NFE2L1 VCP PPM1K CLIC5 ASAP1 PPIP5K2 TPM1 NHSL1 STXBP6 ACSS1 GFOD1 ANTXR2 ENO3 FAM219B EVA1C GABRB1 TMEM164 FBXW5 ARHGAP5 PEBP4 PLPP3 CORO6 LAMC1 DRC8 RPL8 GBE1 TOGARAM2 SYNPO ANO5 ZNF318 EXT1 CEBPD SERF2 RPL3L ADCY6 EMC10 MANBA PLN SLC4A7 DENND2B NDUFV1 MYL3 OSBPL3 RPL31 DAPK3 TNNC1 MYPN SSPN THRB CALD1 KIF26B CDK18 FBH1 MRPS25 STOX2 MAP1B HIF1A MAP3K5 FLNA MAN1A1 RALYL DYNC1I1 AFAP1L1 PDCD4 SLC5A1 SLC25A18 HADHB PHF20L1 HACD1 IBTK SREBF2 DOCK5 SSBP2 ZNRF1 GOLGA8B PHLDB1 ACSS2 HSF1 ACACB TGM2 CAPZA2 OGDH TRPM7 VAT1L CRLS1 MLF1 ACTN4 CHST11 GLDN MROH7 MT-ND5 ACOT11 CLTC ARHGAP24 POPDC2 TXNIP SLC2A12 UNC45B PYGB PDE3B NRP1 ANKRD9 FOXN3 PRELID2 GAS7 FGF12 PDE1C FSTL1 ZNF385B MTUS2 COBLL1 ATF7IP2 WNT9A MYH7B MYOM2 FGF13 GAPDH SSR3 ST3GAL6 PCGF5 PDLIM3 ART3 WDPCP SLC44A5 HSPG2 MT-ND2 CRIM1 CHRM2 XRCC4 SDCBP VEGFA RCAN1 NNT OBSCN OXCT1
Column: jci-135-180670-s125.xlsx-SupplementalTable1_Resubmission-Gene

Paper: PMC11735084
